Paper: PMC12890483
Gene lists read by software from the paper's tables and supplementary files (Rummagene). Names were converted to human gene symbols, whatever the organism studied; row order is not kept.

Column: jciinsight-11-195678-s108.pdf-1-SPECIFICITY
Genes (17): CCR5, CCR6, CCR7, CD14, CD19, CD27, CD28, CD38, CD4, CD69, CD8A, CXCR3, CXCR5, ENTPD1, IL3RA, IL7R, PTPRC

Column: jciinsight-11-195678-s111.xlsx-Fig_3E-gene_name
Genes (581): AATF, ABCE1, ABCF2, ABT1, ACP1, ACSL3, ACTR3, AIMP2, AK2, APEX1, ARFGAP1, ARPC5L, ASNS, ATF4, ATF6, ATP2A2, ATP5MC1, AURKB, BAG3, BANF1, BHLHE40, BIRC5, BMS1, BOP1, BRCA2, BRIX1, BRMS1L, BUD23, BYSL, C1QBP, CACYBP, CAD, CALR, CBX3, CCNE1, CCT2, CCT3, CCT4, CCT5, CCT6A, CCT7, CDC20, CDC25A, CDC25B, CDCA3, CDCA8, CDK1, CDK4, CDKN3, CEBPB, CENPE, CHEK1, CHEK2, CKS2, CNBP, CNOT9, COPS5, CSE1L, CSTF2, CTPS1, CUL1, CUL4A, CYC1, CYP51A1, DCAF13, DCLRE1B, DCTPP1, DDX10, DDX18, DDX21, DDX27, DDX28, DDX31, DDX39A, DDX3X, DDX47, DDX49, DDX51, DDX52, DDX54, DDX56, DEK, DHCR7, DHX15, DHX30, DHX37, DIMT1, DKC1, DNAJA4, DNAJB9, DNMT1, DONSON, DSCC1, EBNA1BP2, EBP, EEF1B2, EEF1E1, EIF1AX, EIF2S1, EIF2S2, EIF3B, EIF3D, EIF3J, EIF4A1, EIF4A3, EIF4E, EIF4G1, EIF6, ELOVL6, EMG1, ENO1, EPRS1, ERAL1, ERH, ETF1, EXOSC1, EXOSC2, EXOSC3, EXOSC4, EXOSC5, EXOSC6, EXOSC7, EXOSC8, EXOSC9, FADS2, FASTKD2, FASTKD4, FAU, FBL, FKBP2, FTSJ3, FUS, G3BP1, GAPDH, GAR1, GCLC, GEMIN4, GINS1, GINS3, GLA, GLRX, GLUL, GMPS, GNL2, GNL3, GOT2, GPI, GSPT1, GTF3A, GTPBP4, H2AX, H2AZ1, HDAC2, HDGF, HEATR1, HELLS, HMBS, HMGA1, HMGCS1, HNRNPA1, HNRNPA2B1, HNRNPA3, HNRNPC, HNRNPD, HNRNPR, HNRNPU, HPRT1, HSP90AB1, HSP90B1, HSPA4, HSPA5, HSPA9, HSPD1, HSPE1, HYOU1, IARS1, IDI1, IGFBP5, ILF2, ILF3, IMP3, IMP4, IMPDH2, INSIG1, IPO7, ISG20, ISG20L2, JPT1, KARS1, KDELR3, KIF18B, KPNA2, KPNB1, LAS1L, LDLR, LSG1, LSM1, LSM2, LSM6, LSM7, LTV1, LYAR, M6PR, MAK16, MALSU1, MAP2K3, MCM2, MCM3, MCM5, MCM6, MCM7, MDN1, ME1, MLH1, MLLT11, MPHOSPH10, MPHOSPH6, MPV17L2, MRM2, MRM3, MRPL1, MRPL20, MRPL22, MRPL36, MRPL9, MRPS11, MRPS2, MRPS7, MRTO4, MSH2, MTERF3, MTHFD2, MYBBP1A, MYBL2, MYC, NAA38, NAF1, NASP, NAT10, NBN, NDUFAB1, NFKBIB, NGDN, NGRN, NHP2, NIBAN1, NIFK, NIP7, NLE1, NME1, NOB1, NOC2L, NOC4L, NOL10, NOL11, NOL6, NOL9, NOLC1, NOM1, NOP10, NOP14, NOP16, NOP2, NOP56, NOP58, NOP9, NPM1, NPM3, NSA2, NSUN4, NSUN5, NUFIP1, NUP107, NUP205, NUP88, ODC1, ORC6, PA2G4, PAICS, PAK1IP1, PCBP1, PCNA, PDAP1, PDCD11, PDIA5, PDIA6, PES1, PGK1, PHB2, PHF5A, PINX1, PITPNB, PNN, PNO1, PNP, POLA2, POLD2, POLD3, POLE3, POLR3G, POP4, POP7, PPA1, PPAN, PPIA, PPM1D, PPM1G, PPP1R15A, PPP1R8, PRDX1, PRDX4, PREB, PRIM2, PRKDC, PRPF31, PRPS1, PRPS2, PSIP1, PSMA1, PSMA2, PSMA3, PSMA4, PSMA6, PSMA7, PSMB2, PSMB5, PSMC2, PSMC4, PSMC6, PSMD1, PSMD12, PSMD13, PSMD14, PSMD3, PSMD7, PSMD8, PSME3, PSMG1, PTGES3, PTTG1, PWP1, RAB1A, RACK1, RAD23B, RAD51C, RAN, RANBP1, RBBP7, RBFA, RBIS, RCL1, RDH11, REXO4, RFC3, RIOK1, RIOX2, RNASEH2A, RNPS1, RPF1, RPF2, RPL10, RPL10A, RPL11, RPL12, RPL13, RPL14, RPL15, RPL17, RPL18, RPL18A, RPL19, RPL21, RPL22, RPL22L1, RPL23, RPL23A, RPL24, RPL26, RPL26L1, RPL27, RPL27A, RPL28, RPL29, RPL3, RPL30, RPL31, RPL32, RPL34, RPL35, RPL35A, RPL36, RPL36AL, RPL37, RPL37A, RPL38, RPL39, RPL3L, RPL4, RPL41, RPL5, RPL6, RPL7, RPL7A, RPL7L1, RPL8, RPL9, RPLP0, RPLP1, RPLP2, RPN1, RPP38, RPP40, RPS10, RPS11, RPS12, RPS13, RPS14, RPS15, RPS15A, RPS16, RPS17, RPS18, RPS19, RPS2, RPS20, RPS21, RPS23, RPS24, RPS25, RPS26, RPS27, RPS27A, RPS28, RPS29, RPS3, RPS3A, RPS4X, RPS5, RPS6, RPS7, RPS8, RPS9, RPSA, RPUSD1, RPUSD2, RPUSD4, RRM2, RRP1, RRP12, RRP15, RRP1B, RRP36, RRP7A, RRP8, RRP9, RRS1, RSL1D1, RSL24D1, RUVBL2, SART1, SBDS, SC5D, SDAD1, SDF2L1, SEC11A, SERBP1, SERP1, SERPINH1, SET, SF3B3, SHMT2, SLBP, SLC1A5, SLC25A3, SLC2A1, SLC7A5, SLX9, SMARCC1, SNRPA, SNRPA1, SNRPB, SNRPB2, SNRPD1, SNRPD2, SNRPG, SNU13, SPCS1, SQLE, SQSTM1, SRFBP1, SRM, SRPRA, SRPRB, SRSF1, SRSF2, SRSF3, SRSF7, SSB, SSBP1, SSR1, SSRP1, STARD4, STC1, STIP1, SURF6, SUV39H1, SYNCRIP, TACC3, TARS1, TBL3, TCP1, TFB2M, TFDP1, TIPIN, TK1, TMEM97, TOMM40, TOMM70, TP53, TRA2B, TRIM28, TRIP13, TRMT112, TRMT61B, TSR1, TSR2, TSR3, TUBA4A, TUBB, TUBB2A, TUBG1, TUFM, TXNL4A, TXNRD1, U2AF1, UBA2, UBA52, UBE2D3, UBE2L3, UBE2S, UBE2T, UFM1, URB1, URB2, USP36, UTP11, UTP14A, UTP15, UTP18, UTP20, UTP25, UTP3, UTP4, UTP6, VBP1, VDAC3, WARS1, WDR12, WDR18, WDR3, WDR36, WDR43, WDR46, WDR55, WDR74, WDR75, WDR90, WEE1, WFS1, XBP1, XPO1, XPOT, XRCC5, XRCC6, YIF1A, YKT6, YTHDF2, YWHAE, YWHAZ, ZNHIT6, ZW10

Column: jciinsight-11-195678-s111.xlsx-Fig_7D-gene_name
Genes (24): AREG, BYSL, EIF4A1, EREG, ETF1, FOS, FOSB, FOSL1, HBEGF, HSPA5, IL33, IL33R, MMP1, MMP3, NRG1, ODC1, PNP, PSMD12, PSMD6, PSME3, RRP15, SERP1, TIMP1, UTP11
